Paper: PMC8769072 (part 2 of 5)
Gene lists read by software from the paper's tables and supplementary files (Rummagene). Names were converted to human gene symbols, whatever the organism studied; row order is not kept.

Column: MSB-18-e10584-s016.xlsx-HD2_Combined_-_Biological_Proc-gene_name
Caption: only under the Ca2+ condition, suggesting that Ca2+ primed the protein for binding (Dataset **EV9**)  Dataset EV9  Click here for additional data file
Genes (1510): MBD3L3, PDLIM7, CR1, PTCH2, ADAMTS14, ATM, CHD9, ZBTB17, DCC, GGA3, ARID2, MARCHF7, GNL3, RUNX2, UTRN, EIF2AK3, PKD1L2, DOP1B, BTNL8, PIK3R1, FAIM2, MXI1, PAX1, BAG4, MAP4K4, PRDM1, GJC1, CENPF, CRKL, NEK1, BCORL1, ANO7, CSRNP1, NCOA1, STK36, ILDR2, TMEM115, BNC2, NRK, RPGRIP1L, CATSPER1, SLC6A11, PAK4, CUX1, SYNGAP1, PUM2, TAOK3, NEDD4, CEMIP2, BMP2K, PIK3C2B, JADE1, KLHL4, MPO, CHMP1A, BRCA1, APBA2, TET1, DNAH3, METAP2, HFM1, TNIK, KLHDC7B, ATXN7, KAT6B, CCDC124, PHKA2, PDCD1, HCLS1, HYOU1, PIP5K1C, FRMPD4, MAML2, GRID2IP, ALKBH5, ERC1, ZNF236, HIVEP1, GATA4, PHF2, BCOR, NAV1, GLI3, KAT14, ZNF804A, EPS15, FOXI2, NEB, ZNF488, SUFU, ITSN1, PDIA3, MAP10, MYO5A, GCK, KATNBL1, CRY2, ZNF148, QRICH1, KCNA5, TRAPPC4, LRRC4C, AMIGO3, STRADB, DTNBP1, BRAF, HSPB1, HSH2D, RPH3A, ZNF746, MAP3K14, SLC1A2, JAK2, RANBP2, SCEL, NDNF, SIPA1L1, U2AF2, RIN1, CHIT1, GAA, USP9X, CATSPER2, RP1, DVL2, NFE2L1, TNRC6C, SYNJ1, EPN2, SYNRG, GSK3A, SMG1, AIDA, SH2B1, ARHGAP35, SGMS1, SLC39A5, MLYCD, HIPK2, LPIN1, NIPBL, RSF1, INPP5K, TAF6L, PHF12, RTEL1, RNF4, FOXN3, BBC3, TOM1, SP1, TEAD3, ARHGAP18, KMT2B, CUL4B, LMNA, MBD3L2, SP140, USP53, LDLRAP1, HMMR, MDM4, WIZ, VEZF1, CABIN1, ROR2, TRIM4, MYCBP2, PAIP2, TNFRSF10B, EPOR, ARAF, RIMS2, KNDC1, NEDD4L, PMS1, VIRMA, AMOTL2, KNL1, ASAP3, ACY3, TSHZ3, USH1C, ZNF287, UBN1, EPN1, LDLRAD4, ACTL6A, LARP1, BNC1, DSC3, SCN11A, SALL2, PRTG, KLF10, ABCC6, USP54, ATXN3L, HERC2, KMT2C, CREB1, FSD1, SLC24A1, PHACTR4, NCOR1, CASP8, VPS37B, DUSP15, PIK3R6, HOXA4, YAP1, SPATA19, IRAK1, PTK6, TNS3, PEAK1, KMT2D, EVI5, ANTXR1, BIN2, PIK3C2A, CNTFR, SIPA1, PTPN13, SLC22A12, HEY1, SYTL2, DMD, SKIL, LRIG2, SIN3A, NUP155, TEX15, SYVN1, ASAP1, FBXW11, MRPL54, ACAN, LMO7, ITIH4, RNF44, DCAF1, DZIP1, KIF22, BPNT2, TNRC6B, POLA1, GIGYF2, TET3, CEP250, SRCAP, SACK1H, POU3F2, TERB1, SECISBP2, CAMSAP3, CEACAM1, SOCS5, MYO1E, SOCS6, SPTAN1, ZBTB16, SEMA6D, NOTCH3, MAGI2, ADCY8, SCAMP3, REPS1, NOP2, NBDY, KLHL24, OTUD7B, MAP3K4, TRIP12, SAP130, TCF12, ZNF653, REST, CTDP1, HABP4, NIBAN2, ROBO1, KDM7A, DNAH1, LTK, AJUBA, MKRN1, SGSM2, ATN1, ELP4, HES1, STON2, SOS1, PTPN4, MTOR, TRIM32, ZBTB4, PCIF1, PHETA2, ARID4A, E2F3, CDK12, SETD1A, CDADC1, FRMD7, HGS, PATL2, MYOCD, NPR2, SPIB, MEOX2, CACNA1B, HTR1A, TULP4, FOXM1, KRT1, BBS5, NUP62, CELF1, RASA1, TMEM131L, IQGAP3, CDCA8, ERRFI1, ALMS1, EZR, CDK19, PUM1, PPARGC1A, SASH1, EGR3, RBL1, CACNA1E, CNOT12, ERCC6, NEO1, H2AX, SYNPO, RC3H1, BACH2, SRF, RNF187, DNHD1, GRSF1, BTBD7, ATG2A, PAN3, UBAP1, MGA, UBR2, NFE2L2, WNK4, CNKSR3, ENDOG, MEIS2, UBR4, ETV2, PLXNA4, TRIM25, ESRRB, NUP88, SRC, GEN1, EPHB4, NUMA1, MAST1, SMAD6, CDC25B, ATXN1, SCN9A, MTRR, ARRDC1, CTTNBP2NL, MAP1A, STAM2, PPP1R12A, YTHDC1, ARHGEF11, ATG13, CUL7, CNOT4, OSBPL7, RASA4, AEBP1, THOC1, TAF4, KRT20, PCDHGC5, LRRK2, HACD3, CCDC91, CEP85, AZU1, CYSLTR2, MYH3, NDUFS2, RET, DUSP10, PIAS2, DFFA, FLT4, MAP3K20, HEY2, UNC79, TRIM59, POM121C, AKNA, PDE3B, NTHL1, WWC2, PTPN12, NAV3, ATG2B, PQBP1, ING3, RHBDD3, SLC25A23, ADD1, SEMA5A, CRTC2, SHROOM2, SMAD1, ZC3H12A, PRKX, COBL, ZMYM4, PDE3A, CDKN2AIP, SH3BP5, UNC119, MARCHF6, PARP10, TACC2, PALM, CDC25C, ZNF205, AFAP1L2, EHMT2, NCOA5, MTSS1, ARK2N, UNC13A, DCAF5, BAZ2A, SMG7, SON, NEFL, ZP3, NLRP1, N4BP1, MDC1, GADD45GIP1, DOCK5, SIK1, SNTA1, PLAGL2, SALL1, IRS2, VAMP4, CDH2, DMTN, NRIP1, RTN4, STRA6, MDN1, DAG1, HOXB1, GATAD2A, NTRK3, WIPF2, RAD18, STAB2, NUAK1, RRBP1, RGL3, ATRX, ARAP1, MAP3K13, DENND1A, MRTFA, TRERF1, PRKCE, PCDH11X, KCNH2, RNF115, TRPV2, TENM1, CDIP1, JAG1, LZTS1, PCNT, STAM, CCSAP, EHBP1, MBD5, HOXD13, HEYL, ANKRD54, NDFIP2, DAB2IP, SATB1, PLAGL1, SHTN1, DIP2A, BAG6, INO80, USP28, VCAN, IPO5, HMGA2, TAOK2, BAHCC1, ADNP, ZNF589, LURAP1, SHC1, RAI1, RBM15, RHBDF1, TSPYL2, SCN2A, ARHGAP12, RB1CC1, FRMPD1, BNIP3L, GRIN2B, E4F1, HOXA1, CHD8, EIF3G, CD1B, KDM5A, GAS2L2, KRIT1, GLIS1, AMOT, CACTIN, SCN10A, PPP1R13B, ADARB1, YIPF5, APP, CRTC3, ARHGEF5, FOXJ3, ZDHHC8, OBSL1, DNMT3B, CAND2, DICER1, ASXL2, CFAP54, FLG2, CEP63, NAB2, KAT2B, EIF4G1, KCNIP3, CBX6, TRPM3, RINT1, LDB2, SPINDOC, AKAP13, CDH1, ATP7A, CEP192, LRRC66, RNF111, ZNF335, GLI2, NUP188, MICAL1, MADD, PASD1, RNF19A, SCAI, INO80D, ATF4, PIEZO1, SORBS1, SPRED3, WNK3, GAREM1, FGD1, BCL2L1, PAX6, RNF6, RETREG1, RUNX3, SELENOI, CBFA2T3, HTR6, SBNO2, CD14, NCBP1, CDHR2, RHBDD1, ANKZF1, SV2A, CBLC, CLASP1, EIF4ENIF1, DMRTA2, ROBO2, ARHGAP31, TPR, BIN1, GSPT2, LIN9, MAMLD1, LYST, MBNL1, KMT2A, ZNF358, WIPF3, GATA2, ABI3BP, TMBIM1, RUSC1, LPIN2, SP3, ESRRG, EBF1, ATF7IP, COL17A1, SGIP1, TBC1D5, APBA3, YTHDC2, RYR2, TNRC18, FIGNL2, STXBP3, NACAD, HNRNPU, RAPGEF6, MSH4, FOXP4, COL18A1, EYA1, TBXT, SMARCC1, DTX1, PAX8, KLF11, PIK3R4, SPRN, MYO1C, EYA3, UBXN4, PLD4, PCDH12, LARP4B, USP13, TBC1D15, FMNL2, TAB3, POLE, CACNG8, RNF168, KIDINS220, DST, DTX2, UBE2Q2, TBP, LIN54, DNM2, ULK1, PMPCA, NFKBIE, NF1, NPAT, TDRD3, TSHZ1, EGR1, SPIDR, MAP3K11, NOSTRIN, CEP295, TAF7L, GATA1, DNAH17, EIF3A, AR, CELSR3, PHIP, KDM4D, ATP6V1C1, ARHGAP32, AGFG1, BANP, RELT, SNX10, MAP4K1, PDLIM4, TNFSF10, HIP1, MAK, SMCR8, PXN, PIK3AP1, HAND2, USP25, EIF4EBP1, FYRD1, ACACB, KDM3B, PALLD, HOMER3, RIMS1, UBQLN4, SOS2, HAP1, TEX19, MASTL, TOB1, STAT2, OR10K2, GLI1, PER3, CHMP1B, DYNC2I1, GRID1, PTCH1, UBE2U, SETD5, ASNS, CSRNP3, PPP6R1, CPEB2, ATF5, EDRF1, PEAR1, TAB1, AP2A1, SCN1A, RASSF2, XIRP2, BLZF1, UNC13B, PDPK1, PLSCR1, PTBP3, ANLN, DNAH7, MESP1, CHERP, NEDD9, ANAPC4, HIPK3, WIPF1, MKX, SPTBN1, STK31, ATOH8, PHLPP1, SALL3, TP53, EPHA2, PKN1, CARMIL2, RECQL4, LRRN1, SLC17A7, CCNT1, NUCB1, MAP3K21, FZD5, ITGB4, MEIS3, ARHGAP33, RNF213, PAXIP1, MAGEL2, BSN, KIF3B, APOC2, LCP2, SMG9, GPRC5B, FEM1A, DNM1, ARHGEF10, KDM6B, F12, DDN, INPP5J, DMRT1, POU4F2, XRN1, LRRC17, GTSE1, CDH23, ERBB4, PAX3, MAP3K10, CDK10, SOX15, HCFC2, MCC, ORC3, TSG101, MAP2K3, CACNA1I, PEX6, ADAM15, PARD3, NELFA, UBR5, DAB2, VPS13C, CNTRL, SORBS2, IFI6, UNK, TRIM37, SATB2, TCF7L1, RUNDC1, LAPTM5, RNF135, RNF11, NPAP1, PTPRN2, EXOSC10, CSNK2A2, NBAS, SH3YL1, SPAG5, ZNF281, NFRKB, LPXN, FAF2, ACKR2, JUN, PPP1R10, DLGAP5, GSDMD, NCOA6, CEP68, PGAM4, MAU2, POU3F3, ATF2, NUP98, AATF, PBX3, PHF23, HTATSF1, PAX9, RNF38, CUL9, SERTAD1, NCOA4, SPOCD1, NEUROD2, NINL, AAK1, SH3D19, LRRFIP1, KMT2E, MLH1, PPP3CC, BECN1, CCDC14, SIM1, PRR7, TDG, ZMYM2, FOXN1, FBLIM1, POU3F1, IFNLR1, ZNF462, TTC3, CYREN, NIF3L1, MTCL1, ALX3, PATL1, NOTCH1, RBM26, POLR3H, GCC2, PDPN, SIX5, PPP6R3, FOXP1, PTGS1, IRF7, GLIS3, AP3B2, PPARGC1B, FAT4, ABCA2, NCOA2, SPI1, TP63, FOXO3, NUMB, TFEB, EPAS1, SEC16A, PAK1, DAAM1, TFAP2C, RC3H2, HIVEP2, JMY, ADAR, NUMBL, LATS2, GTF2B, POPDC2, SHANK3, EPS15L1, MAP1S, PYGO2, VPS37A, ARHGAP5, ZBTB7B, MSH3, FNIP2, STBD1, PDE6A, EDC4, EBF4, NOS1, PAX7, AHNAK, CBFA2T2, IRS4, EME1, GRIA1, IFI16, UBA2, RIMBP2, CAPRIN1, DOCK4, BCR, MYPN, PHF20, SYNM, BMPR1A, DYRK1A, EP400, ASXL1, HUWE1, IKZF1, CDC40, USP9Y, POU4F1, PIAS4, POM121L2, MUC4, NLRC5, IHH, CNGB1, SCN3A, ABHD12, ADGRL3, PIKFYVE, ANK2, TSC1, ANKRD11, ARHGAP9, SSH2, SLC3A2, USP51, IL22RA1, EYA4, TEKT5, PICALM, TRB, ASH1L, DOCK2, CNOT6L, DYNC1I1, ZMIZ1, NPLOC4, CCDC13, ATP10A, CCDC120, SCN5A, ATXN2, SPEN, PCLO, ARID4B, UBR3, TESC, TP53INP2, SEMA6C, FOXK1, NDUFB8, KLHDC7A, BOD1L1, TBX3, SCAMP2, BAIAP2L2, RBM14, MICAL3, MLXIPL, PHC1, NEK8, RPS6KA3, GJD3, NLGN1, SETD2, ISL1, PI4K2A, HNRNPUL1, CCDC93, MEF2C, ZFR, DENND2B, ZBTB40, LATS1, DMRT3, SUPT6H, NRG1, NFX1, MAP2K4, MVP, KCNH4, ABI1, NUP58, TCF7L2, HIPK1, CENPQ, ADGRB1, PTGS2, TMX3, MED25, MARF1, MPDZ, SGSH, F2RL2, PSMD9, MED12, GPR176, KIF23, SHC3, SPRY3, NDUFS3, MIA2, TSHZ2, ARRDC3, INF2, PHLDB1, TRIOBP, MICAL2, PAG1, DMXL2, PIK3R2, RBBP6, DLX4, DMRT2, SH3KBP1, INPP5D, SHROOM3, TIMM22, RTN3, CUX2, CHD2, PPP2R5B, ZBTB7C, CTSE, PTPN22, NSD1, DBNL, TERT, BICD1, IGF1R, ARHGAP6, KSR2, PPP1R35, TCFL5, DCHS1, AGBL5, IHO1, IL16, TACC1, KAT6A, IL27RA, CELSR2, ANK3, MIS18BP1, SHANK1, IFT52, LMTK2, DEFB116, ARRB2, CDK8, EIF4G3, TLR2, PEX5, TTN, DLX2, SUSD6, DYNC1H1, TNK2, CBX1, BMI1, NSD2, ABRAXAS2, RNF14, ITPR3, VDR, HIVEP3, INPPL1, NXF1, FIP1L1, PLSCR4, KDM6A, DCLRE1C, ATMIN, PRDM4, KLHL5, HMG20A, STPG1, AMOTL1, PALM3, TAOK1, ANO6, ELL3, ATXN1L, SLITRK5, MED13, AMBRA1, ZYX, NKAIN2, NFE2, HK1, MAPK11, GPIHBP1, KANSL3, BRI3, IRF2, MADCAM1, LMTK3, PDE4DIP, TAB2, TP73, CDK13, UBAP1L, LRRK1, INAVA, FOXI1, SOX9, CARM1, GCM1, SAMD4A, FHIP1B, PKHD1, ARID1A, KIF25, PKD1, TONSL, ETV5, CDH3, KANSL1, TOM1L1, RWDD1, KIF26A, ACP5, OBSCN, ILDR1, LITAF, CARD11, PDE6B, SEH1L, KCTD19, NEUROG2, NCF4, MYO9A, CACNA1A, UHRF2, CAMSAP2, MTMR3, NPTX1, RNF43, CD3E, BLM, PRKAA1, PPP1R9B, USP10, BAD, CENPU, DENND4C, SP110, KDR, ZC3HAV1, SH3BP4, GPRASP1, SHKBP1, PHF19, KDM5D, SNX14, PRKDC, ARX, RTP5, NUP210, DOCK1, PPFIA1, USP48, CHD3, CLINT1, SETD1B, KLF4, USP6NL, ADRA1D, ADAM10, NR2E1, RASAL3, NCAN, MGRN1, SS18L1, KIF13A, MED6, NEK9, RFFL, EPOP, ZBTB48, NFATC4, UBE2L6, USP42, SF3A2, SCAMP4, RBBP5, VAPA, SSC5D, FLNA, PIAS1, FASTK, ANK1, CARD14, TECPR1, OXSR1, CNOT3, LRRC7, SLC9A2, TRIM22, LEF1, FMN1, PRSS16, DOT1L, SFXN5, GBF1, GOLGA2, DUSP4, AFDN, SQSTM1, SMARCA2, ETAA1, SHROOM4, SMARCAD1, GOLGA4, WNK2, CHUK, PAIP1, ANKRD17, TLK2, KAT5, RPS6KB1, WT1, EEA1, ROR1, ROBO3, MACF1, CCNK, GOLGA3, KLF5, DDHD2, POC1B, ARSB, BIRC6, GAB1, EGFR, CECR2, ZFP36, NUP153, POLK, PTTG1, PSMD2, ESR1, TP53BP1, ELFN1, FAT2, IRF4, HOXC10, USP33, CACNA1H, TRIM8, SCIMP, ARHGEF18, FRY, AUTS2, HLTF, SGTA, TBX4, ZMYND8, UIMC1, FOXC1, TFAP2B, ZNF541, SOBP, TADA3, HSF1, MAPKAP1, STOX1, NKX1-2, SMAD4, ICE1, TP53BP2, SH3RF2, DCTN1, SCIN, CPEB3, JMJD1C, PIAS3, PHC3, CCDC88C, CD27, POLR2A, BCAR1, IL31RA, SEC24A, SYNDIG1, MBTPS1, SACK1G, SHISA7, MEIS1, COP1, BUB1, IL10RB, RELB, HDAC4, WBP2, CBX2, SEBOX, SUZ12, WASHC1, SLC1A1, PAK2, SEPTIN4, CIC, CLEC11A, TEX14, MYO15A, AKAP9, FAF1, MYOG, CACNA1S, LRSAM1, VCL, BAIAP2L1, MAGI3, ARNT2, PLSCR3, CCNH, PDZD8, NFKBIL1, PARP14, XRCC1, SPRY4, KCNN3, MYLK, DOCK8, ZNF143, EP300, NKX2-4, ATG16L2, PAIP2B, SPTBN4, GATA6, MIDN, KPNA1, IL23R, LDLRAD3, HCFC1, CNOT2, DNMT1, SP7, FOXP2, ZNF683, TGFB1I1, FEZ2, BPTF, BRD4, STARD9, MAGED1, BNIP3, GOLGB1, NOTCH2, NHSL1, SLC12A2, ABL1, CHD7, GCFC2, APC2, PRDM16, GDAP2, BRCA2, CDH4, ABRA, PPP1R8, TRIM33, FYN, FMN2, HERC5, JCAD, MUC7, TNXB, CEP97, MSL2, UBQLN1, FGFR2, PLIN5, CREBBP, DLG1, WTIP, TFG, SPICE1, C8orf88, FAAP20, TAF1, NUP160, TOP3A, TNRC6A, SCN8A, ITSN2, TBX2, SLCO4C1, MITF, CATSPERD, EHMT1, MUC1, MEIOC, RGPD2, TMEM108, RPS6KA4, ADAM17, STX17, GGA1, GTPBP4, WASF2, TRAK2, DCDC2, HNRNPK, POM121, FCHO2, PRPF3, PHLDB2, EGR2, CAMSAP1, NFKB2, PPP1R9A, PSMD8, TPCN1, STAP2, LOXL3, ZIC3, LOXL2, CBL, SYNE2, EPC1, AFTPH, HIC2, PIEZO2, PTK2, TET2, RAB11FIP2, NDFIP1, TAF1L, PARN, NUP214, HNF1B, IRF2BPL, MSL1, PCM1, C15orf62, RUNX1, MNT, WNK1, ALS2, DSG1, HAX1, NECAP1, TSGA10, CAMTA2, ING4, BCL2L13, SLC22A9, PTGER4, SLX4, AKAP6, RBM11, CBLB, UVRAG, NASP, BMAL1, USP27X, PER1, EMSY, MAP4K5, PIK3R3, GAK, TRPM7, MYB

Column: MSB-18-e10584-s016.xlsx-HD2_Combined_-_Molecular_Func-gene_name
Caption: only under the Ca2+ condition, suggesting that Ca2+ primed the protein for binding (Dataset **EV9**)  Dataset EV9  Click here for additional data file
Genes (648): STPG4, EPN3, MNT, FOXP4, FAF1, ROBO1, EIF4G1, POU3F2, CBLC, CD3E, MAP6, CEP250, BDP1, PRRC2C, UBAP1, SLC39A11, UTRN, MORC4, WASF2, FOXN3, RNF17, TBP, ISL1, EPB41L4B, KMT2C, TCOF1, MRTFB, NIBAN2, ESR1, MYB, SDCBP2, CAMSAP3, PLSCR4, POGLUT2, MAFB, KLF4, DMXL2, PTCH1, EIF4G3, WASHC1, MIDN, AMBRA1, DNM2, ATF2, POLH, UBE2L6, ZBTB7B, ANK3, CDK12, PHF23, KDM3B, AEBP1, CAND2, PBX2, XIRP2, GATA6, TNK2, ARNT2, UNK, WNK2, FGFR2, POLR2A, NDFIP2, HOXC10, BAIAP2L1, TAF1L, PRKCE, LMTK2, UVRAG, MAP2K4, RNF38, TRIM22, BAZ2A, NAXE, MAP3K2, CDK13, KLF5, ARHGAP5, CDADC1, MYO1C, JMJD1C, FLG2, PEX5, USP27X, DMRTA2, ERBB4, DHX29, ARHGEF10, RPH3A, CSNK2A2, ABCC6, IGSF9B, MEIS2, HEYL, EZR, AR, PPARGC1B, BCL11A, USP54, POU3F1, CBL, HCLS1, RELB, NUP62, HERC2, MTSS1, PICALM, ZNF653, MED12, FIGN, WBP1, RFFL, HIPK2, RECQL5, IRF4, DOT1L, RAD18, ARHGAP6, EHMT2, TTC8, MEF2A, EGFR, NFE2, CHD8, SHANK2, ATN1, PPP1R13B, BRD4, DMD, TSG101, WIPF3, CPEB4, PHACTR4, EGR1, ACOT11, MYRF, PKN1, RNF168, COBL, DTX1, TOM1L1, SMAD6, MAP3K14, SH2B1, PALLD, FOXJ3, MACF1, LDLRAP1, TRIM52, ARHGAP31, TEX14, PIAS1, MTOR, TACC2, KAT5, ATXN7, ARID4A, CUL9, ZBTB38, MAP1S, EP300, FNBP1, PCLO, PLSCR2, SHISA7, MTCL1, STAT2, AGBL5, DDN, RNF111, SASH1, PTPN12, ATP5F1B, CLINT1, PTTG1, DOCK3, BRCA2, TFAP2C, NFKB2, CNOT2, RC3H1, NFE2L3, WNK1, SIPA1L3, HGS, POU4F1, MED12L, LMTK3, DAAM1, NR4A3, NUP98, WIZ, ZFP36, PRKAA1, TPR, PELP1, CACNA1I, LPIN2, CACNA1B, RBBP5, SPIB, NCOA1, PPP1R8, MPO, MLXIPL, TAF1, ALS2, ZNF385C, CCDC6, BLNK, LPA, ABCC5, DMTN, YTHDC2, AATF, SHROOM2, EHMT1, SRC, CHMP1A, TRIP6, LHX8, OSBPL3, JPH3, RNF11, PIK3R2, PCDHA2, IPO5, MAP3K10, PTK2, ZFHX3, UBFD1, SGIP1, OSBPL11, SCN5A, NF1, FOXP2, WNK3, TECPR1, SIX3, ABCA2, TMCC1, CEACAM5, ATF6, HECTD4, MAML2, DAZAP2, LATS1, TP53BP1, RTN4, DAG1, SUPT6H, PTPN22, TRB, FOXP3, SHC1, PAX3, IRAK1, SOX15, KIF23, TRAK2, ARHGAP33, NR0B1, DVL2, SMAD4, NUMB, TGFB1I1, GNG5, REST, NSD1, CHERP, SYNM, MGA, BECN1, TP53, CBFA2T3, ATXN3L, PCDH12, WIPF2, ATXN1, SRCAP, GATA2, INPP5A, RNF14, TTLL6, MAML1, PIK3R1, NLRP1, ASXL2, HDAC5, PAIP2B, CRTC3, SCNN1A, FZD5, PPP1R9A, PWWP2A, TFAP2E, EPS15, NFE2L2, IRF7, BRCA1, PAIP1, MAP3K5, NRIP1, NPR2, ARHGEF18, PIAS2, KIF13A, SH3KBP1, ZXDC, NR3C2, TP53BP2, TNNT1, SHROOM3, DLGAP2, ARID1A, MXI1, E2F3, KCNH2, ABRA, IVL, TCF7L2, PHACTR3, FOXC1, DAB2IP, YAP1, ATP8B3, RP1, BAG6, BCL9, ESRRB, WBP2, SUFU, LPIN1, INPPL1, DLGAP4, CBLB, TTN, MEIS3, USP13, ZNF683, SMARCC1, PIK3R3, GLI2, NDFIP1, GOLGA2, ITPR3, ABTB3, CTSE, LRRFIP1, PRDM4, HRNR, SLC13A2, PXN, KAT6A, RUNX1, RPS6KB1, AJUBA, ADD3, STRA6, RSF1, LARP1, SLC67A2, FBLIM1, ELK4, TSPYL2, TBX3, CNTROB, BPTF, MPDZ, SHANK1, AFTPH, USP51, SORBS2, FOXI1, SMAD1, RUNX3, HES1, BCOR, DNAJC2, FOXI2, TONSL, TBX5, KMT2A, OBSCN, PRKDC, IRS2, ZMIZ2, GATA4, GLI1, MAP10, DBNL, FKBP15, KRIT1, GATA1, HEY1, SYNGAP1, MMUT, CREB1, TOM1, ATOH8, LMTK1, MRTFA, ARRDC3, ABL1, VAPA, UBAP1L, USF3, IL31RA, ATAD2B, MYO9A, CRTC2, DDX20, TADA3, GBF1, PSMD2, DENND1A, NFATC4, ATP7A, DOCK4, ZMYND8, OSBPL6, CBFA2T2, CCDC88C, CREBBP, RANBP2, IRS4, RNF19A, MEOX1, NCOA6, CDH23, PSD4, ASXL1, TRIM32, CACNG8, TNRC18, VGLL2, MAP1A, FAT4, MED19, PEX6, MED13, POU5F1B, SP7, ADD1, ZFHX2, ATXN2, RB1CC1, LEF1, NCOA2, LITAF, FASN, TDG, SIX5, WNK4, GATAD2A, EGR2, HACD3, TP73, PKNOX2, RPS6KA3, HIPK3, ZHX1, TNS2, PLSCR1, JUN, KLF11, FSD1, DFFA, HMGA2, PIK3AP1, DCAF1, ZNF148, ADNP, TRIOBP, INPP5D, SHROOM4, SOS1, CDK10, ENTREP3, GALNT9, ASH1L, NCOR2, C8orf88, RNF44, MDC1, BEND6, MAL, VCL, RGL3, ATF5, STAB2, ANGEL1, HEY2, TAF6L, PIEZO1, SOCS5, NFATC1, HLTF, MYO5A, CEACAM1, DACT2, RAB11FIP2, SQSTM1, PIK3R6, HSF1, KAT2B, ACTL6A, ARRB2, KDM5A, EFHC1, AFDN, CTTNBP2, RUSC1, ADAM32, RIMS1, MYOCD, ATP6V1C1, TEAD3, TRIM33, ADAM22, RBL1, ZNF541, METAP2, ZNF335, KAT6B, PPP1R9B, SYNE2, PAX7, FYN, DOCK1, PAX6, GRIA2, SETD1A, HNF1B, KMT2D, NOBOX, PIK3C2B, CNOT12, PRDM16, NPAT, MAST1, RNF4, SACK1H, SFXN5, CDHR2, HCFC1, TERT, PARP10, TRIP12, UBA2, TAF4, MUC1, BMPR1A, HAND2, NUP88, CUL4B, NLGN1, ARK2N, FOXO3, RNF115, RBM14, PER3, EPN2, CCNT1, NFE2L1, USH1C, HIVEP1, DYNC1I1, LBR, SLC3A2, CCDC50, CCSAP, PLAGL2, KIF2A, CDKN2AIP, TP63, PPARGC1A, DLG1, MYO15A, SYTL2, OBSL1, ZBTB4, ACP5, HIP1, EIF4EBP1, KIF24, NUMA1, RUSC2, CARD11, DAB2, GLIS1, TRIM66, PHF12, ESRRG, CIC, DST, SIN3A, ANKRD17, PIAS3, KIF21A, PPRC1, TRERF1, SIPA1L1, HDAC9, AP2A1, SNX17, IFI16, SKIL, WT1, POU3F3, KIDINS220, PTCH2, ZNF831, NCOR1, ING4, PAIP2, ADAM29, PPARD, UBQLN1, SMARCA2, HSF2, TCERG1, EPAS1, C2CD4D, CSRNP1, EIF3A, DNMT3B, MXD3, HOMEZ, MAGI1, PSMD9, PAK1, PHC3, SRF, MIDEAS, NR2E1, ZBTB16, RUNX2, TRIM37, SOX9, PKD1, UBR3, RIN2, NIPBL, PTPN4, HDAC4, TAF7L, PIAS4
